Paper: PMC3827071
Source: Rummagene, which extracts columns of genes from supplementary tables. Genes are given as human symbols even where the study used another organism, and not in the table's order.

Column: onci-2-e26333.nxml--Target
Genes (7): CTLA4, TNFRSF8, TNFSF11, VEGFA, EGFR, ERBB2, CD52
